Paper: PMC7797466
Source: Rummagene, which extracts columns of genes from supplementary tables. Genes are given as human symbols even where the study used another organism, and not in the table's order.

Column: ijmm-47-02-0607.nxml--Gene_name
Caption: and downregulated between the MG63 cells with or without LPS stimulation are presented in **Table III**  Top 10 differential expressed up- and downregulated genesUpregulated geneesCXCL8LIFEGR1BIRC3SERPINE1KRTAP1-5CCL2EDN1CXCL3GADD45BDownregulated genesTXNIPTEFSESN3SNAI2PPP1R3CARRDC3C10orf10HIST1H3GNEURL1BMN1
Genes (20): ARRDC3, BIRC3, CCL2, CXCL3, CXCL8, DEPP1, EDN1, EGR1, GADD45B, H3C8, KRTAP1-5, LIF, MN1, NEURL1B, PPP1R3C, SERPINE1, SESN3, SNAI2, TEF, TXNIP
